Source: Rummagene, which extracts columns of genes from supplementary tables. Genes are given as human symbols even where the study used another organism, and not in the table's order.

Genes (796): ABCB6, ABHD11, ABHD12, ABHD14B, ABHD5, ABHD6, ACAT1, ACOT9, ACSS2, ACTB, ADAM15, ADD3, ADGRL2, ADNP2, AHCY, AK1, AKR1C3, ALDH1B1, ALDH4A1, ALG11, ALG14, ALG3, ALG9, ALKAL2, AMOTL2, ANGEL1, ANKRD13A, ANKRD13D, ANKRD16, ANKRD27, ANO10, ANO6, ANTKMT, ANXA2R, AP5M1, APLF, APMAP, APOBEC3F, ARFGAP3, ARHGEF12, ARHGEF4, ARID3B, ARL16, ARMC8, ARMCX6, ARMH4, ARRB1, ARSA, ASB3, ASH2L, ASNS, ASXL2, ATAD2, ATF3, ATG4A, ATG4C, ATG9A, ATL1, ATL2, ATP1B2, ATP5F1A, ATP5F1C, ATP5MC3, ATP5ME, ATP5MF, ATP6V1E2, ATPAF1, AXL, B3GALT4, B3GNT2, B3GNT8, B4GALT3, BBLN, BBS2, BBS7, BCHE, BDNF, BEND5, BIRC3, BLM, BLTP3B, BNIPL, BOLA2, BOLL, BRD8, BRIX1, BRMS1L, BST2, BTF3, C17orf67, C19orf53, C5orf22, C6orf15, C9orf72, CAB39L, CACNB3, CACNG6, CALY, CARM1, CAST, CBFA2T2, CCDC117, CCL3L1, CCN2, CCND2, CCNE1, CD68, CDC40, CDCP1, CDK10, CDK19, CDK5RAP2, CDR2, CDV3, CEP152, CEP89, CFL2, CFLAR, CHCHD10, CHKB, CHORDC1, CHPF, CHRNA1, CHST10, CHST7, CIAO2A, CIC, CITED4, CKAP5, CLASRP, CLBA1, CLDND2, CLIP2, CLK3, CLSTN1, CMAS, CMTM7, CNBP, CNFN, COL5A3, COLQ, COPS5, COPS7A, CORO7, COX14, COX8A, CPNE4, CPSF2, CRK, CRKL, CSF2RA, CSTB, CSTF3, CTNNA1, CTSV, CXCL10, CXCR4, CYB5R3, CYP46A1, CYRIB, CYSRT1, CYSTM1, DACH1, DAPP1, DAXX, DBN1, DBNDD1, DCAF11, DCAF8, DCHS1, DCLK2, DCUN1D2, DDB1, DDHD2, DDT, DDX47, DDX5, DENR, DEPP1, DGKD, DHFR, DHRS7, DHX38, DIPK2A, DLGAP4, DNAAF2, DNAJB6, DNAJC2, DNAJC28, DNAJC4, DNASE1L1, DNM1L, DNM2, DPAGT1, DPM1, DPYD, DPYSL3, DUSP12, DUSP18, DUSP28, DYNLT1, E2F7, ECD, ECPAS, EDC4, EDNRB, EEF1A1, EFNB1, EFR3A, EFTUD2, EHBP1L1, EID2, EID2B, EIF2AK4, EIF2B4, EIF3F, EIF4B, ELAVL1, ELF1, ELMOD3, ELP6, EMC4, EMC7, EML1, ENTPD6, ENTREP3, EP400, EPHA8, EPHX1, EPHX4, ERAP2, ERF, ERGIC1, EXO5, FAABTP, FAAP20, FAF1, FAHD2A, FAHD2B, FAM107A, FAM120AOS, FAM216A, FAM3C, FASTK, FASTKD3, FASTKD4, FAXDC2, FBRS, FBXO28, FBXW11, FBXW9, FCAR, FCGR3A, FDPS, FEZ1, FGFBP3, FGFRL1, FHIP2A, FJX1, FKBP11, FKBP1A, FOXO6, FTL, FUNDC1, FUT6, FXR1, FXR2, FZD10, FZD8, G6PD, GAA, GAPDH, GAS2L1, GATC, GCLM, GDI1, GGACT, GGT7, GLIS3, GLRB, GLT8D2, GLTP, GLUD1, GNAT1, GNG3, GNG5, GNL3L, GON7, GPAM, GPRC5C, GRIPAP1, GSS, GTF2IRD1, GTPBP10, GTPBP4, GYS1, H3-3A, HACD4, HAUS2, HBA2, HCFC2, HEATR1, HGSNAT, HHIP, HLCS, HMBOX1, HMGXB4, HNRNPR, HSD17B12, HSPA4, HSPB1, HSPD1, HTR1E, IDH1, IER5L, IFI27L1, IFI27L2, IFNGR1, IGFBP5, IGSF3, IL1RAP, ILRUN, IMPA1, ING2, INPP4A, IP6K1, IP6K2, IPO13, IQCB1, IQCK, IRS1, ITGB1, ITGB3, ITPK1, JAK1, JHY, JMJD6, JOSD2, KANSL2, KATNA1, KCTD6, KCTD7, KDELR3, KIAA0753, KIAA1671, KLF2, KLHL5, KMT5B, LAMA2, LAP3, LARP1B, LARS1, LBH, LEMD3, LGTN, LHFPL6, LIN7C, LITAF, LLPH, LOXHD1, LPAR2, LPAR6, LRCH4, LRIG3, LRRC15, LRRC42, LRRCC1, LTBP4, LYPD6B, LZIC, MAD1L1, MAEA, MAGEL2, MAP1LC3C, MAP1S, MAP3K12, MAP3K7, MAP7D1, MAPK1, MAPK1IP1L, MAPRE1, MAPRE3, MATN2, MATR3, MCU, MECP2, MED27, MESP1, METTL23, METTL6, MFAP5, MFNG, MFSD12, MGARP, MGAT1, MGAT2, MGAT4B, MGLL, MIA3, MICALL1, MIEN1, MIER2, MOB4, MOSPD2, MPC1, MPG, MPLKIP, MRFAP1, MRPL23, MRPL35, MRPL41, MRPL43, MRPL53, MRPS12, MRPS22, MRPS27, MRTFA, MSH3, MSI1, MTMR12, MTMR14, MUC1, MUL1, MXD3, MYADM, MYBPHL, MYL5, MYL9, MYO1C, MYO9B, MYOF, MYOZ3, NAA25, NBEA, NCBP2, NCOA1, NCOA6, NCS1, NDRG4, NDUFA2, NDUFAF3, NDUFAF6, NDUFS7, NEK8, NHS, NICOL1, NIP7, NME4, NME7, NOL7, NOTCH3, NOXA1, NOXO1, NPRL3, NPTX1, NQO2, NRP1, NRP2, NSL1, NTHL1, NUDT18, NUFIP1, OAT, OBI1, OCIAD1, ODF4, OPRL1, ORAI3, ORC6, OSGEPL1, OTUB1, OTUD1, P2RX6, P2RY13, P3H2, PA2G4, PACRGL, PAFAH1B3, PAK1IP1, PALLD, PAM, PARP2, PARP6, PAXBP1, PBX2, PCBP2, PCDHGC3, PCNA, PCNX2, PCSK4, PDCD2, PDCD4, PDHB, PDLIM7, PDZRN3, PEX6, PFDN4, PFN1, PGAM4, PGLS, PGM1, PGRMC1, PHAX, PHF19, PHLDA3, PHYH, PILRB, PKD2, PKDCC, PLA2G2D, PLAA, PLEKHG3, PLGLB2, PLIN2, PLP1, PLPP7, PNPLA6, POLDIP3, PON2, POU2F3, PPA1, PPDPF, PPEF1, PPM1B, PPM1G, PPP1CB, PPP1R21, PPP1R3D, PPP2R2D, PPP2R3B, PRODH, PRPF38A, PRPF4, PRPF6, PSD, PSENEN, PSMA3, PSMA5, PSMC6, PSTK, PTP4A2, PTPMT1, PTPN2, PTPN23, PTPN3, PTPN9, PTPRE, QSER1, RAB11FIP1, RAB11FIP2, RAB13, RAB22A, RAB31, RAB43, RAB4A, RABAC1, RABGEF1, RABIF, RAD21, RAD23A, RAP2C, RAX2, RBBP4, RBCK1, RBM3, RBM4, RDH10, RDH14, REXO1, REXO2, RGCC, RGS14, RGS8, RHBDD2, RHOJ, RHOT1, RILPL1, RIMS4, RIOX1, RIPK2, RND2, RNF121, RNF213, RNH1, ROM1, ROMO1, RPE65, RPL13, RPL23, RPL37, RPL38, RPS6KA4, RSBN1, RTCA, RUFY2, RWDD1, S100A11, SAP30BP, SCARA3, SCD5, SCFD1, SCGB3A2, SCMH1, SCML1, SEC31A, SEC63, SELENOM, SELENOS, SF1, SGK1, SGO1, SHANK3, SIL1, SIN3A, SIN3B, SLC12A4, SLC16A14, SLC16A9, SLC19A1, SLC25A3, SLC25A5, SLC2A14, SLC35D2, SLC35F1, SLC35H1, SLC37A3, SLC38A10, SLC39A6, SLC41A3, SLC44A4, SLC49A4, SLC4A11, SLC4A2, SLC4A3, SLC50A1, SLC5A10, SLCO3A1, SMAD6, SMS, SNX32, SOX2, SP8, SPARC, SPEG, SPG21, SPG7, SPIN2B, SPPL2B, SPPL3, SPTSSA, SREBF2, SRGAP2, SRPX, SSNA1, SSR1, SSR2, SSTR2, STARD3NL, STK16, STRIP2, STYX, SUGCT, SULF2, SUMF1, SUPT4H1, SUSD5, SYNC, SYNCRIP, SYTL2, TAF1, TAPBP, TCFL5, TCL1B, TCTN3, TDRD1, TEFM, TEK, TFB2M, TFE3, TGIF1, THAP12, TIAL1, TIGD1, TIMP2, TIMP4, TJP2, TK2, TMCO1, TMCO6, TMEM178A, TMEM186, TMEM219, TMEM243, TMEM39A, TMEM59L, TNC, TNFSF14, TNIK, TOGARAM2, TOR1AIP1, TPPP3, TPST2, TRAF5, TRAK1, TRAPPC13, TRIM23, TRIM24, TRIML1, TRMT61A, TRMU, TRUB2, TSLIG3C, TSPAN13, TSSC4, TSTD1, TTC13, TTC3, TTC7B, TUBB6, TUBG1, TUBGCP5, TULP4, TUSC2, U2AF1L4, UBALD1, UBASH3B, UBB, UBE3C, UBQLN4, UCHL5, UHRF2, UMPS, UNC45A, UPF1, UPK3BL1, UQCC2, UQCRH, URGCP, USF2, USP3, UST, UVRAG, VAC14, VAMP4, VAT1, VCL, VIPR1, VMA12, VMP1, VOPP1, VPS13B, VPS54, VPS9D1, WDR12, WDR36, WDR53, WRN, WTAP, WWC1, WWOX, XPOT, YBX3, YME1L1, YY1AP1, ZBTB42, ZC3H8, ZC3HAV1, ZCCHC8, ZCCHC9, ZFR, ZMIZ1, ZMYM5, ZNF132, ZNF148, ZNF174, ZNF219, ZNF222, ZNF263, ZNF322, ZNF397, ZNF45, ZNF486, ZNF566, ZNF577, ZNF585A, ZNF649, ZNF664, ZNF674, ZNF692, ZNF775, ZNF860, ZNHIT3, ZRSR2, ZSCAN9, ZSWIM4, ZYX
Column: mmc2.xlsx-MIR137_Hill_01-Gene
Caption: ancestry? To address these questions, we have compiled 10 gene sets (Tables 1 and **S1**)  Table S1. List of genes in each gene set used for PRS analysis, related to Table 1, Figures 1, 2, 4, and 5

Genes (758): AACS, ABCB9, ACAD10, ACOT9, ACSBG1, ADA, ADAT1, ADGRV1, ADORA1, ADORA2B, ADRA2B, ADRM1, ADSS1, AGAP1, AGFG1, AGK, AHCTF1, AIFM1, AK2, AKIP1, AKR1B1, AKT3, ALDH3A2, ALDH9A1, ALG14, ALK, ANAPC4, ANKMY2, ANKRD11, ANKRD9, ANKS1A, ANXA6, AP1S1, AP1S2, APCDD1, APH1A, APOBEC3F, APOLD1, ARAP3, ARHGAP23, ARHGAP45, ARL4A, ARL5A, ARTN, ASCC3, ASS1, ATF7, ATG14, ATG16L1, ATG5, ATP5MC2, ATP6V0A2, ATP6V0E1, ATPSCKMT, ATRAID, ATXN1, AUTS2, B3GALNT1, BAMBI, BBOX1, BBS7, BCL2, BEGAIN, BEX4, BIRC3, BIRC6, BNIP3L, BRWD1, BTBD6, BTBD7, BTG3, C10orf88, C17orf67, C18orf54, C1QTNF1, C1RL, C1orf159, C1orf198, C2CD5, C4orf46, C6orf62, C8orf33, C8orf48, CALHM2, CAMK2D, CAMK2N1, CANX, CAPRIN1, CASKIN2, CBX6, CCDC112, CCDC127, CCDC184, CCDC69, CCL3L1, CCNH, CCT2, CD44, CDK13, CDK5RAP2, CDKN2A, CDKN2C, CDV3, CEP295, CEP95, CEPT1, CFL2, CFLAR, CGGBP1, CHN1, CIAO1, CIB1, CIMAP3, CKAP4, CLBA1, CLOCK, CLSTN1, CMPK1, CMSS1, CMYA5, CNBP, CNN2, CNNM4, CNOT4, COL11A1, COL20A1, COL6A2, COP1, CORO7, CPNE4, CPSF4L, CPT1A, CPT1C, CRHBP, CRIM1, CRIP1, CRIPT, CRKL, CSNK1E, CSNK1G1, CSRP1, CSTB, CTCF, CTDSP2, CTSB, CTSC, CUL4A, CUX1, CYB561D2, CYB5A, CYB5D2, CYB5R3, CYFIP1, CYTH1, DACH1, DAP3, DARS2, DCAF8, DCAKD, DDB1, DDR2, DDX17, DDX60, DEAF1, DESI1, DHFR, DIXDC1, DLG1, DLK1, DMXL2, DNAAF19, DNAJC12, DNAJC18, DNAJC28, DNAJC7, DNAJC8, DNAL1, DNALI1, DNM3, DNTTIP1, DOC2A, DOP1B, DPH2, DPH5, DPP3, DSC2, DSEL, DSG2, DUS4L, DUSP4, DYM, DYNC1H1, DYNLT1, ECD, ECE1, EDEM1, EEF1E1, EFCAB11, EFEMP1, EI24, EID2B, EIF2AK4, EIF2S1, EIF4A1, EIF5A2, EIF6, ELMOD3, ELP3, ELP5, EMC1, EMC7, EML1, ENO3, ENTPD6, EPB41L2, EPHA10, EPHB2, EPHX4, EPSTI1, ERGIC2, ERV3-1, ESRRG, ETNK2, EXOC2, EXT1, FAABTP, FAHD1, FAM133B, FAM13B, FAM168B, FAM177A1, FAM86B1, FAM8A1, FBXL12, FBXL20, FBXO46, FCGR3A, FCSK, FGF13, FGFRL1, FLVCR2, FMNL1, FOLR1, FOXH1, FOXO3, FRRS1, FRZB, FTL, FTSJ1, FYN, FYTTD1, FZD3, GADD45A, GALNT18, GAR1, GAS1, GBP2, GDF11, GEMIN8, GFOD2, GGNBP2, GID4, GLT8D1, GMFB, GMPR2, GPATCH2L, GPHN, GPKOW, GPRC5C, GPT2, GRN, GSDMB, GSTM3, GTF2IRD2, GTPBP1, H2AC6, H3-3A, H4C3, HADHB, HAVCR2, HBA2, HECTD2, HERC6, HES2, HIF1AN, HIP1, HIVEP1, HK1, HK2, HLCS, HMBOX1, HMGB1, HNRNPA2B1, HNRNPAB, HNRNPD, HNRNPL, HNRNPUL2, HOPX, HSDL1, HSP90AA1, HSP90AB1, HSPA2, HSPE1, HTR1E, IDS, IFIT1, IGF2BP1, IGFBP3, IGFLR1, INA, ING4, INTS4, IQCB1, IRS1, ISG20, ITGA10, ITGA2, ITGA7, JUN, KBTBD7, KCNE1, KCNIP1, KCNK1, KCNK3, KCNK7, KCNS1, KCTD5, KDELR3, KDM5D, KHDC1, KIF21A, KIF3B, KIF5C, KLF11, KLHL29, KPNA2, KRAS, KRT80, KTI12, LACTB, LAMA4, LAPTM4B, LCMT1, LEMD1, LEO1, LGALS8, LGALS9B, LGMN, LIN7C, LIPA, LONP2, LOX, LPAR2, LRBA, LRIF1, LRRC8D, LRRC8E, LSM5, LTBP3, LTF, LYL1, LYPD6B, MACIR, MAD2L2, MAGED1, MAN1C1, MAP2, MAP3K2, MARK1, MAX, MBD2, MBTPS1, MCCC2, MCL1, MCM8, MCRIP2, ME1, MEX3A, MFGE8, MMAA, MND1, MPC1, MPHOSPH9, MRFAP1, MRPL11, MRPL21, MRPL45, MRPS21, MSI2, MTFP1, MTMR2, MTMR6, MTO1, MYH9, MYNN, MYO10, MYOF, N4BP2L1, NAAA, NABP2, NACA, NANS, NARS1, NBPF14, NCK2, NCSTN, NDRG4, NDUFAF8, NDUFB6, NDUFV1, NELFB, NEUROG2, NFE2L3, NFIC, NFS1, NHS, NKTR, NOP16, NPAT, NPC1, NRDC, NSF, NSUN5, NUFIP1, NUP155, NUP42, NUP43, NUP54, NUP62, NUP93, NXF1, OASL, OGA, OGFOD1, OGT, OLFM2, OLFML2B, OMA1, OOEP, OR1L8, OR7E24, OSBPL8, P3H4, P4HA2, PAICS, PARP12, PATE1, PCDHGA5, PCDHGC3, PCNA, PCOLCE2, PCYOX1L, PELI1, PEPD, PEX5, PGAP3, PHF6, PHGDH, PIGF, PIGM, PIGN, PIK3R1, PKNOX1, PLAA, PLAUR, PLPP7, PMF1, PNKD, PNMA8A, PNPLA8, POC1A, POGLUT1, POLA1, POLE, POLE2, POLR1E, POLR2D, POLR2L, PPIC, PPIE, PPIP5K1, PPM1J, PPP1R21, PRKAG1, PRKAG2, PRKD2, PSMA3, PSMA5, PSMB8, PSTK, PTBP2, PTCHD4, PTDSS1, PTGFRN, PTGR1, PTGS1, PTHLH, PTPN3, PTPN4, PUS3, PXDN, R3HDM1, RAB29, RAB2A, RAB33B, RAB5C, RAB6B, RAC1, RAD21, RAD9A, RANBP1, RANBP6, RANBP9, RAPGEF1, RASD1, RBBP5, RBM12, RBM28, RBM4, RBM45, RBMX2, RDH11, RDH14, REEP1, REEP5, RETREG3, RFTN1, RFX4, RGMA, RGS17, RHBDF2, RNASEH1, RNF112, RNF114, RNF122, RNF149, RNF19A, RO60, ROCK2, RORA, RPL12, RPL14, RPL17, RPL18, RPL19, RPL24, RPN1, RPS24, RPS6, RPS7, RPSA, RRAGB, RSAD2, RSRC2, RSU1, RUFY3, RUNX1T1, S100A4, SCAF4, SCGB3A2, SDAD1, SDF4, SDHAF1, SDHB, SDHC, SEC11A, SEMA3C, SEMA6C, SENP3, SERF1B, SERINC3, SESN3, SETDB2, SF3B6, SFRP4, SGCE, SGSM2, SH3PXD2A, SHC2, SHISA5, SHOX2, SHROOM2, SIGLEC6, SIRT5, SKA2, SLC15A4, SLC19A1, SLC1A4, SLC25A11, SLC25A14, SLC25A20, SLC25A22, SLC25A25, SLC25A26, SLC26A2, SLC26A7, SLC35A2, SLC50A1, SLCO3A1, SLCO4A1, SLCO5A1, SLK, SLMAP, SMAP1, SMARCA2, SMIM11, SMIM8, SNCAIP, SNRPA, SNRPN, SNU13, SNX32, SNX6, SOCS3, SOD2, SORL1, SPATA2L, SPATA6, SPCS3, SPECC1L, SPEM1, SPIDR, SRPK2, SRR, SRRM1, SSU72, SSX3, ST6GALNAC5, STIM1, STK35, STK38, STRADB, STX12, STX5, SUGT1, SULF2, SUMO2, SURF4, SV2A, SYF2, TAB2, TACC1, TADA3, TAF1, TAF1D, TAX1BP1, TBC1D23, TCEANC2, TCERG1, TCTN3, TDRD12, TEX10, TFB2M, TFDP1, TIMM23, TIPRL, TJP2, TM2D1, TM7SF2, TM9SF1, TM9SF3, TMCO6, TMEM164, TMEM185A, TMEM198, TMEM51, TMEM70, TMEM8B, TMLHE, TNFRSF10A, TOGARAM1, TOR1AIP1, TP53, TPRN, TPST2, TRAF7, TRANK1, TRAPPC6B, TRIM25, TRIM33, TRIM52, TRIML1, TRMT61A, TRPM3, TSC22D1, TSC22D3, TSLIG3A, TSPAN1, TSPAN5, TSPAN9, TUG1, TULP4, TXNL1, UBE2F, UBE3C, UBQLN1, UCK2, UMPS, UPF3A, UPK3BL1, UQCR10, USF2, USP14, USP2, USP4, UVRAG, VAV3, VMO1, VOPP1, VPS13B, VPS25, VPS37B, VPS9D1, VWA8, WASF3, WDR20, WDR37, WDR5B, WNK3, WNT7B, WTAP, WWC3, XPOT, XRCC6, XRN1, YBEY, YBX1, YTHDF1, YWHAB, ZC3HAV1, ZDHHC24, ZDHHC8, ZMYM3, ZMYM5, ZNF146, ZNF177, ZNF197, ZNF281, ZNF304, ZNF322, ZNF326, ZNF33B, ZNF343, ZNF37A, ZNF397, ZNF407, ZNF436, ZNF485, ZNF512B, ZNF518A, ZNF626, ZNF630, ZNF674, ZNF75A, ZNF768, ZNF770, ZNF84, ZNHIT3
Column: mmc2.xlsx-MIR137_Hill_02-Gene
Caption: ancestry? To address these questions, we have compiled 10 gene sets (Tables 1 and **S1**)  Table S1. List of genes in each gene set used for PRS analysis, related to Table 1, Figures 1, 2, 4, and 5

Genes (907): ABCG4, ABHD13, ABHD17A, ABHD2, ABHD5, ABHD6, ABTB1, ACVR1, ADAM15, ADAM23, ADCY1, ADCY2, ADCY9, ADO, AGGF1, AGO1, AGO4, AGPAT3, AHCYL1, AHCYL2, AHR, AIDA, AIFM2, AJUBA, AKT2, ALPK3, AMMECR1, ANGPTL2, ANKRD12, ANKRD13A, ANKRD28, ANKRD33B, ANKRD52, ANO8, ANXA7, AP1G1, AP1S3, AP3S1, APLN, APPL2, ARB2A, ARF6, ARHGAP31, ARHGAP42, ARHGAP44, ARHGAP5, ARHGEF18, ARHGEF7, ARID4B, ARK2N, ARMC1, ASH1L, ASPH, ASPNAT, ATG14, ATP10A, ATP11A, ATP11B, ATP1B1, ATPAF1, ATXN1L, AURKA, AXIN1, AZIN1, B3GALNT2, B4GALT5, BACH1, BACH2, BAG4, BAIAP2L1, BAZ1A, BAZ2A, BBX, BCAP31, BCL11A, BCL11B, BCL2L11, BCL2L13, BCOR, BCORL1, BDP1, BEND3, BEND6, BICRAL, BLOC1S5, BLTP3A, BMP7, BNIP2, BRD1, BRWD3, BSN, BTAF1, C11orf87, C1GALT1, C21orf91, C2CD2, C2CD4C, C2orf68, C6orf47, CA7, CABLES2, CACFD1, CACNA1G, CACNA1H, CACNA1I, CADM2, CADPS2, CALCOCO1, CALM3, CALN1, CAMKK2, CAPN2, CBFA2T2, CCDC167, CCDC47, CCDC85C, CCNG2, CCNY, CCT6A, CD2AP, CD83, CDC37L1, CDC42, CDC42BPA, CDC42EP2, CDCA7L, CDK19, CDK6, CELF2, CEND1, CEP63, CEP85L, CERK, CFL2, CHD1, CHD7, CHD9, CHGA, CHM, CHORDC1, CHST10, CHST9, CILK1, CISD1, CLASP2, CLDN11, CLEC16A, CNEP1R1, CNN2, CNOT6L, CNST, COCH, COL5A1, COPS2, CPD, CPSF6, CRKL, CSDC2, CSE1L, CSNK1G3, CSTF2T, CTBP1, CTDSP2, CTDSPL, CTSF, CTTNBP2, CTTNBP2NL, CUL3, CUL4A, CUX1, CXADR, CXCL12, CYB5R4, CYYR1, DAB2IP, DAG1, DBN1, DCAF8, DCBLD2, DCLK1, DCP1A, DCP2, DDX3X, DENND11, DENND1A, DENND4B, DESI1, DESI2, DFFB, DHX40, DIP2C, DIPK2A, DIRAS1, DLGAP1, DMXL1, DNAJB1, DNAJB12, DNAJB5, DNAJC4, DNAL1, DR1, DSP, DSTYK, DTNA, DTX2, DUS2, DUSP4, DUSP5, DUSP8, DVL2, E2F6, E2F7, EDIL3, EFCAB14, EFEMP2, EFNA2, EFNA3, EFNB2, EFR3A, EGR2, EHBP1L1, EIF2S3, EIF4G2, ELAVL3, ELFN2, ELMOD2, ELOVL1, EML3, EMSY, ENHO, ENTPD7, EPC2, EPHA7, EPHA8, EPHB3, ERBIN, ERG, ESRRA, ETFB, EZH2, FAM117B, FAM167A, FAM20C, FAM222B, FAM76B, FAM78A, FAT3, FBN2, FBXL17, FBXL7, FBXO33, FBXW7, FGD4, FGF11, FHIP2B, FHL3, FKBP1A, FKBP4, FLVCR2, FMNL2, FNBP1L, FNDC5, FNIP1, FOXK1, FOXN3, FOXP4, FRMD6, FRS2, FRY, FSTL1, FURIN, FUT9, FXYD6, FZD3, GALNT1, GAN, GAREM1, GCA, GDAP2, GFPT1, GIGYF1, GJC1, GK5, GLCE, GLIS2, GLRX3, GLS, GM2A, GNA13, GOLGA3, GORASP2, GPAM, GPATCH8, GPCPD1, GPD2, GPR137B, GPR180, GPX7, GRAMD2B, GRAMD4, GREB1, GRIA4, GRIP1, GRK6, GRM2, GSK3B, GTPBP10, GULP1, GXYLT1, H3-3B, HAS3, HCN2, HDX, HEG1, HERPUD2, HEY2, HIP1R, HIPK2, HLTF, HMGN3, HNRNPA3, HNRNPDL, HNRNPU, HTT, HYCC2, IBTK, ICMT, IDE, IDH1, IFT20, IFT56, IGFBP5, IGLON5, IKZF4, IMPA2, IMPACT, INAFM1, ING2, INPP5A, INTS2, IQSEC1, IRS2, ITGA5, ITGA9, ITPRID2, JADE1, JADE2, JDP2, JMY, JPH2, KAT5, KCND1, KCND2, KCTD12, KDELR3, KDM1A, KDM4A, KDM5B, KDM7A, KHDC4, KIAA1671, KIF3B, KIT, KLF11, KLF12, KLF15, KLF2, KLF4, KLHL17, KLHL28, KLHL3, KMT2A, KPNA1, LAPTM4B, LATS2, LBH, LEMD2, LEMD3, LEPROT, LHFPL2, LIFR, LIMCH1, LMBR1L, LMTK2, LPCAT1, LRATD1, LRCH1, LRP12, LRP6, LRRC10B, LRRC20, LRRC4, LRRTM4, LUZP1, LZTS3, MAF, MAFK, MAML1, MAN2A1, MAP2K4, MAP3K1, MAP3K13, MAP3K14, MAP3K2, MAP3K20, MAP4K2, MAPK1IP1L, MAPKAPK2, MARCHF7, MARCHF9, MARK1, MARK3, MAST4, MAX, MBD2, MBD6, MBOAT2, MBTPS2, MCTS1, MED1, MED14, MED27, MEF2A, MEGF9, METTL9, MGAT5B, MGRN1, MIA3, MID2, MIER3, MIMS2, MKRN2, MLXIP, MOB4, MOSMO, MPP1, MRGBP, MSANTD2, MSI1, MTDH, MTF1, MTFR1, MTMR4, MTSS1, MXD1, MXRA7, MYO1B, MYO1C, MYO1D, MYO1F, NAA15, NAA25, NAB2, NACC2, NATD1, NBEA, NBEAL2, NCK1, NCLN, NCOA1, NCOA2, NCOA3, NDST1, NECAB3, NECAP1, NECTIN1, NEFH, NEFL, NETO1, NF1, NFASC, NFATC1, NFIB, NFYB, NFYC, NHERF2, NINL, NIPA1, NIPBL, NKAIN1, NKAPD1, NLGN4X, NLGN4Y, NOTCH1, NOVA1, NPC1, NR3C1, NREP, NRG3, NRXN1, NSF, NSG1, NSUN4, NT5DC2, NTAQ1, NUBPL, NUCKS1, NUDCD3, NXT2, OSBP2, OSBPL3, OSBPL8, OSER1, OSGEP, OSTM1, OTUD7B, OXR1, OXSR1, PABPC4L, PAFAH1B2, PAIP1, PANX2, PAQR3, PAQR7, PARD3, PARP8, PAXBP1, PCMTD1, PDCD6, PDCD6IP, PDCL, PDE4A, PDE7A, PDLIM3, PDS5A, PDZD2, PEX3, PFKFB4, PGM2, PGP, PHACTR4, PHC3, PHF20, PHF3, PHIP, PHLDB2, PHLPP2, PHTF2, PIAS2, PIK3R3, PIP4K2C, PIP4P2, PIP5KL1, PITPNA, PITPNM2, PKDCC, PKN2, PLA2G15, PLEKHA5, PLEKHA8, PLEKHB2, PLEKHG3, PLEKHO2, PLK2, PLXNA3, PLXNB2, PMEPA1, PNKD, POLR2C, PPARGC1B, PPCS, PPM1E, PPP1CB, PPP1R14B, PPP1R16B, PPP1R7, PPP1R9A, PPP2R5C, PPP4R3A, PPP5C, PPP6R2, PRADC1, PRKAA1, PRKAB1, PRKAB2, PRKAG2, PRKAR2B, PRKD3, PRR36, PRRT4, PRTG, PTBP1, PTGES2, PTGFRN, PTN, PTP4A3, PTPN14, PTPN2, PTPN5, PTPRD, PURA, PURB, PXN, QKI, QSER1, RAB11A, RAB11B, RAB35, RAB8A, RAB9A, RAC1, RAD52, RALBP1, RANBP2, RANBP9, RAP2C, RAPGEF5, RASIP1, RASSF8, RAVER2, RBBP6, RBM12, RBM27, RBM41, RCAN2, RCC1, RCN3, RCOR2, RELL1, RELL2, REPIN1, RETREG3, REXO1, RFTN1, RGMB, RGS7BP, RHOBTB1, RIC1, RIC8B, RICTOR, RIMKLA, RIMKLB, RIMS3, RIMS4, RMND5A, RNF10, RNF138, RNF141, RNF150, RNF157, RNF39, RNF4, RNF6, RPGRIP1L, RPL15, RPL28, RRAGD, RREB1, RRM2B, RSBN1, RSKR, RWDD4, SAR1B, SATB2, SBK1, SBNO1, SCAF11, SCN1B, SDR39U1, SECISBP2L, SELENOT, SEMA3B, SEMA4D, SEPTIN1, SERBP1, SERINC5, SERP1, SESTD1, SETD1B, SETD7, SEZ6L2, SFMBT2, SFXN5, SGK1, SGO1, SGPL1, SGTB, SH3BP5, SH3PXD2B, SHANK2, SHC3, SHISA9, SHISAL1, SHROOM2, SIK1, SIK2, SIPA1L2, SIPA1L3, SKI, SLC12A2, SLC12A6, SLC19A2, SLC1A5, SLC22A23, SLC24A2, SLC24A3, SLC25A5, SLC35A1, SLC35A4, SLC35E2B, SLC39A13, SLC43A2, SLC44A1, SLC45A3, SLC4A7, SLC6A15, SLC6A6, SLC6A8, SLC6A9, SLMAP, SLX4, SMARCA5, SMC1A, SMC6, SMURF1, SNAPC1, SNN, SNRK, SNX25, SNX27, SOCS6, SORL1, SOX11, SP1, SPATA13, SPATS2, SPHK2, SPOCK2, SPRY3, SPTB, SPTBN4, SPTLC1, SPTLC2, SPTY2D1, SRC, SRPK2, SRPRA, SRSF6, SS18, SSBP3, SSR1, SSX2IP, ST13, ST6GAL2, STAC, STAC2, STK11, STK35, STK38, STK38L, STK40, STRBP, STRN, STX17, STX1B, STYX, SUB1, SUSD3, SUZ12, SV2A, SWT1, SYN2, SYN3, SYNCRIP, SYNDIG1, SYT1, SZRD1, TAB3, TADA2B, TAF15, TAFA5, TARDBP, TBC1D1, TBC1D12, TBCE, TBL1XR1, TCF12, TCF3, TCF4, TEAD1, TECPR2, TEF, TENT4A, TET3, TFAP2C, TGFA, THNSL1, THRB, TJP1, TLCD4, TMED5, TMEM125, TMEM132B, TMEM135, TMEM170B, TMEM218, TMEM229B, TMEM33, TMEM87B, TMF1, TMPO, TMX1, TNFAIP1, TNRC6B, TNXB, TOP1, TOR1B, TOX3, TPBGL, TPCN1, TRAF3, TRAM2, TRIM23, TRIM3, TRIM33, TRIM36, TRMT2B, TRMT6, TRPS1, TSC22D2, TSLIG3A, TSN, TSNAX, TSPAN33, TSSK6, TTC28, TTC9, TULP4, TUT1, TWIST1, UBE2G1, UBE2G2, UBE2H, UBE2K, UBE2W, UBE2Z, UBE3C, UBN2, UBTD2, UBXN4, UGP2, ULK2, URB2, USF2, USP28, USP30, USP36, USP38, USP45, USP46, VARS1, VASH2, VKORC1, VMA21, VPS36, VPS37A, WBP1L, WIF1, WSB1, WWC1, WWP2, XPO4, XRN1, YBX1, YBX3, YIPF6, YTHDC1, YTHDF3, ZBTB18, ZBTB21, ZBTB34, ZBTB38, ZBTB4, ZBTB44, ZBTB47, ZBTB7A, ZBTB7B, ZC3H12C, ZC3H3, ZC3H6, ZCCHC2, ZDHHC1, ZDHHC21, ZDHHC3, ZDHHC5, ZFP36L2, ZFYVE16, ZMAT4, ZMYM2, ZMYM5, ZMYND11, ZNF148, ZNF217, ZNF280C, ZNF326, ZNF385A, ZNF449, ZNF512, ZNF516, ZNF619, ZNF652, ZNF654, ZNF710, ZNF76, ZNF770, ZNHIT6, ZZEF1
Column: mmc2.xlsx-MIR137_iPS-Geneid
Caption: ancestry? To address these questions, we have compiled 10 gene sets (Tables 1 and **S1**)  Table S1. List of genes in each gene set used for PRS analysis, related to Table 1, Figures 1, 2, 4, and 5

Genes (908): ABCG4, ABHD13, ABHD17A, ABHD2, ABHD5, ABHD6, ABTB1, ACVR1, ADAM15, ADAM23, ADCY1, ADCY2, ADCY9, ADO, AGGF1, AGO1, AGO4, AGPAT3, AHCYL1, AHCYL2, AHR, AIDA, AIFM2, AJUBA, AKT2, ALPK3, AMMECR1, ANGPTL2, ANKRD12, ANKRD13A, ANKRD28, ANKRD33B, ANKRD52, ANO8, ANXA7, AP1G1, AP1S3, AP3S1, APLN, APPL2, ARB2A, ARF6, ARHGAP31, ARHGAP42, ARHGAP44, ARHGAP5, ARHGEF18, ARHGEF7, ARID4B, ARK2N, ARMC1, ASH1L, ASPH, ASPNAT, ATG14, ATP10A, ATP11A, ATP11B, ATP1B1, ATPAF1, ATXN1L, AURKA, AXIN1, AZIN1, B3GALNT2, B4GALT5, BACH1, BACH2, BAG4, BAIAP2L1, BAZ1A, BAZ2A, BBX, BCAP31, BCL11A, BCL11B, BCL2L11, BCL2L13, BCOR, BCORL1, BDP1, BEND3, BEND6, BICRAL, BLOC1S5, BLTP3A, BMP7, BNIP2, BRD1, BRWD3, BSN, BTAF1, C11orf87, C1GALT1, C21orf91, C2CD2, C2CD4C, C2orf68, C6orf47, CA7, CABLES2, CACFD1, CACNA1G, CACNA1H, CACNA1I, CADM2, CADPS2, CALCOCO1, CALM3, CALN1, CAMKK2, CAPN2, CBFA2T2, CCDC167, CCDC47, CCDC85C, CCNG2, CCNY, CCT6A, CD2AP, CD83, CDC37L1, CDC42, CDC42BPA, CDC42EP2, CDCA7L, CDK19, CDK6, CELF2, CEND1, CEP63, CEP85L, CERK, CFL2, CHD1, CHD7, CHD9, CHGA, CHM, CHORDC1, CHST10, CHST9, CILK1, CISD1, CLASP2, CLDN11, CLEC16A, CNEP1R1, CNN2, CNOT6L, CNST, COCH, COL5A1, COPS2, CPD, CPSF6, CRKL, CSDC2, CSE1L, CSNK1G3, CSTF2T, CTBP1, CTDSP2, CTDSPL, CTSF, CTTNBP2, CTTNBP2NL, CUL3, CUL4A, CUX1, CXADR, CXCL12, CYB5R4, CYYR1, DAB2IP, DAG1, DBN1, DCAF8, DCBLD2, DCLK1, DCP1A, DCP2, DDX3X, DENND11, DENND1A, DENND4B, DESI1, DESI2, DFFB, DHX40, DIP2C, DIPK2A, DIRAS1, DLGAP1, DMXL1, DNAJB1, DNAJB12, DNAJB5, DNAJC4, DNAL1, DR1, DSP, DSTYK, DTNA, DTX2, DUS2, DUSP4, DUSP5, DUSP8, DVL2, E2F6, E2F7, EDIL3, EFCAB14, EFEMP2, EFNA2, EFNA3, EFNB2, EFR3A, EGR2, EHBP1L1, EIF2S3, EIF4G2, ELAVL3, ELFN2, ELMOD2, ELOVL1, EML3, EMSY, ENHO, ENTPD7, EPC2, EPHA7, EPHA8, EPHB3, ERBIN, ERG, ESRRA, ETFB, EZH2, FAM117B, FAM167A, FAM20C, FAM222B, FAM76B, FAM78A, FAT3, FBN2, FBXL17, FBXL7, FBXO33, FBXW7, FGD4, FGF11, FHIP2B, FHL3, FKBP1A, FKBP4, FLVCR2, FMNL2, FNBP1L, FNDC5, FNIP1, FOXK1, FOXN3, FOXP4, FRMD6, FRS2, FRY, FSTL1, FURIN, FUT9, FXYD6, FZD3, GALNT1, GAN, GAREM1, GCA, GDAP2, GFPT1, GIGYF1, GJC1, GK5, GLCE, GLIS2, GLRX3, GLS, GM2A, GNA13, GOLGA3, GORASP2, GPAM, GPATCH8, GPCPD1, GPD2, GPR137B, GPR180, GPX7, GRAMD2B, GRAMD4, GREB1, GRIA4, GRIP1, GRK6, GRM2, GSK3B, GTPBP10, GULP1, GXYLT1, H3-3B, HAS3, HCN2, HDX, HEG1, HERPUD2, HEY2, HIP1R, HIPK2, HLTF, HMGN3, HNRNPA3, HNRNPDL, HNRNPU, HTT, HYCC2, IBTK, ICMT, IDE, IDH1, IFT20, IFT56, IGFBP5, IGLON5, IKZF4, IMPA2, IMPACT, INAFM1, ING2, INPP5A, INTS2, IQSEC1, IRS2, ITGA5, ITGA9, ITPRID2, JADE1, JADE2, JDP2, JMY, JPH2, KAT5, KCND1, KCND2, KCTD12, KDELR3, KDM1A, KDM4A, KDM5B, KDM7A, KHDC4, KIAA1671, KIF3B, KIT, KLF11, KLF12, KLF15, KLF2, KLF4, KLHL17, KLHL28, KLHL3, KMT2A, KPNA1, LAPTM4B, LATS2, LBH, LEMD2, LEMD3, LEPROT, LHFPL2, LIFR, LIMCH1, LMBR1L, LMTK2, LPCAT1, LRATD1, LRCH1, LRP12, LRP6, LRRC10B, LRRC20, LRRC4, LRRTM4, LUZP1, LZTS3, MAF, MAFK, MAML1, MAN2A1, MAP2K4, MAP3K1, MAP3K13, MAP3K14, MAP3K2, MAP3K20, MAP4K2, MAPK1IP1L, MAPKAPK2, MARCHF7, MARCHF9, MARK1, MARK3, MAST4, MAX, MBD2, MBD6, MBOAT2, MBTPS2, MCTS1, MED1, MED14, MED27, MEF2A, MEGF9, METTL9, MGAT5B, MGRN1, MIA3, MID2, MIER3, MIMS2, MKRN2, MLXIP, MOB4, MOSMO, MPP1, MRGBP, MSANTD2, MSI1, MTDH, MTF1, MTFR1, MTMR4, MTSS1, MXD1, MXRA7, MYO1B, MYO1C, MYO1D, MYO1F, NAA15, NAA25, NAB2, NACC2, NATD1, NBEA, NBEAL2, NCK1, NCLN, NCOA1, NCOA2, NCOA3, NDST1, NECAB3, NECAP1, NECTIN1, NEFH, NEFL, NETO1, NF1, NFASC, NFATC1, NFIB, NFYB, NFYC, NHERF2, NINL, NIPA1, NIPBL, NKAIN1, NKAPD1, NLGN4X, NLGN4Y, NOTCH1, NOVA1, NPC1, NR3C1, NREP, NRG3, NRXN1, NSF, NSG1, NSUN4, NT5DC2, NTAQ1, NUBPL, NUCKS1, NUDCD3, NXT2, OSBP2, OSBPL3, OSBPL8, OSER1, OSGEP, OSTM1, OTUD7B, OXR1, OXSR1, PABPC4L, PAFAH1B2, PAIP1, PANX2, PAQR3, PAQR7, PARD3, PARP8, PAXBP1, PCMTD1, PDCD6, PDCD6IP, PDCL, PDE4A, PDE7A, PDLIM3, PDS5A, PDZD2, PEX3, PFKFB4, PGM2, PGP, PHACTR4, PHC3, PHF20, PHF3, PHIP, PHLDB2, PHLPP2, PHTF2, PIAS2, PIK3R3, PIP4K2C, PIP4P2, PIP5KL1, PITPNA, PITPNM2, PKDCC, PKN2, PLA2G15, PLEKHA5, PLEKHA8, PLEKHB2, PLEKHG3, PLEKHO2, PLK2, PLXNA3, PLXNB2, PMEPA1, PNKD, POLR2C, PPARGC1B, PPCS, PPM1E, PPP1CB, PPP1R14B, PPP1R16B, PPP1R7, PPP1R9A, PPP2R5C, PPP4R3A, PPP5C, PPP6R2, PRADC1, PRKAA1, PRKAB1, PRKAB2, PRKAG2, PRKAR2B, PRKD3, PRR36, PRRT4, PRTG, PTBP1, PTGES2, PTGFRN, PTN, PTP4A3, PTPN14, PTPN2, PTPN5, PTPRD, PURA, PURB, PXN, QKI, QSER1, RAB11A, RAB11B, RAB35, RAB8A, RAB9A, RAC1, RAD52, RALBP1, RANBP2, RANBP9, RAP2C, RAPGEF5, RASIP1, RASSF8, RAVER2, RBBP6, RBM12, RBM27, RBM41, RCAN2, RCC1, RCN3, RCOR2, RELL1, RELL2, REPIN1, RETREG3, REXO1, RFTN1, RGMB, RGS7BP, RHOBTB1, RIC1, RIC8B, RICTOR, RIMKLA, RIMKLB, RIMS3, RIMS4, RMND5A, RNF10, RNF138, RNF141, RNF150, RNF157, RNF39, RNF4, RNF6, RPGRIP1L, RPL15, RPL28, RRAGD, RREB1, RRM2B, RSBN1, RSKR, RWDD4, SAR1B, SATB2, SBK1, SBNO1, SCAF11, SCN1B, SDR39U1, SECISBP2L, SELENOT, SEMA3B, SEMA4D, SEPTIN1, SERBP1, SERINC5, SERP1, SESTD1, SETD1B, SETD7, SEZ6L2, SFMBT2, SFXN5, SGK1, SGO1, SGPL1, SGTB, SH3BP5, SH3PXD2B, SHANK2, SHC3, SHISA9, SHISAL1, SHROOM2, SIK1, SIK2, SIPA1L2, SIPA1L3, SKI, SLC12A2, SLC12A6, SLC19A2, SLC1A5, SLC22A23, SLC24A2, SLC24A3, SLC25A5, SLC35A1, SLC35A4, SLC35E2B, SLC39A13, SLC43A2, SLC44A1, SLC45A3, SLC4A7, SLC6A15, SLC6A6, SLC6A8, SLC6A9, SLMAP, SLX4, SMARCA5, SMC1A, SMC6, SMURF1, SNAPC1, SNN, SNRK, SNX25, SNX27, SOCS6, SORL1, SOX11, SP1, SPATA13, SPATS2, SPHK2, SPOCK2, SPRY3, SPTB, SPTBN4, SPTLC1, SPTLC2, SPTY2D1, SRC, SRPK2, SRPRA, SRSF6, SS18, SSBP3, SSR1, SSX2IP, ST13, ST6GAL2, STAC, STAC2, STK11, STK35, STK38, STK38L, STK40, STRBP, STRN, STX17, STX1B, STYX, SUB1, SUSD3, SUZ12, SV2A, SWT1, SYN2, SYN3, SYNCRIP, SYNDIG1, SYT1, SZRD1, TAB3, TADA2B, TAF15, TAFA5, TARDBP, TBC1D1, TBC1D12, TBCE, TBL1XR1, TCF12, TCF3, TCF4, TEAD1, TECPR2, TEF, TENT4A, TET3, TFAP2C, TGFA, THNSL1, THRB, TJP1, TLCD4, TMED5, TMEM125, TMEM132B, TMEM135, TMEM170B, TMEM218, TMEM229B, TMEM33, TMEM87B, TMF1, TMPO, TMX1, TNFAIP1, TNRC6B, TNXB, TOP1, TOR1B, TOX3, TPBGL, TPCN1, TRAF3, TRAM2, TRIM23, TRIM3, TRIM33, TRIM36, TRMT2B, TRMT6, TRPS1, TSC22D2, TSLIG3A, TSN, TSNAX, TSPAN33, TSSK6, TSTD3P, TTC28, TTC9, TULP4, TUT1, TWIST1, UBE2G1, UBE2G2, UBE2H, UBE2K, UBE2W, UBE2Z, UBE3C, UBN2, UBTD2, UBXN4, UGP2, ULK2, URB2, USF2, USP28, USP30, USP36, USP38, USP45, USP46, VARS1, VASH2, VKORC1, VMA21, VPS36, VPS37A, WBP1L, WIF1, WSB1, WWC1, WWP2, XPO4, XRN1, YBX1, YBX3, YIPF6, YTHDC1, YTHDF3, ZBTB18, ZBTB21, ZBTB34, ZBTB38, ZBTB4, ZBTB44, ZBTB47, ZBTB7A, ZBTB7B, ZC3H12C, ZC3H3, ZC3H6, ZCCHC2, ZDHHC1, ZDHHC21, ZDHHC3, ZDHHC5, ZFP36L2, ZFYVE16, ZMAT4, ZMYM2, ZMYM5, ZMYND11, ZNF148, ZNF217, ZNF280C, ZNF326, ZNF385A, ZNF449, ZNF512, ZNF516, ZNF619, ZNF652, ZNF654, ZNF710, ZNF76, ZNF770, ZNHIT6, ZZEF1
Column: mmc2.xlsx-MIR137_iPS-Gene_Symbol
Caption: ancestry? To address these questions, we have compiled 10 gene sets (Tables 1 and **S1**)  Table S1. List of genes in each gene set used for PRS analysis, related to Table 1, Figures 1, 2, 4, and 5

Paper: PMC8283158 (part 1 of 4)
